Gene lists read by software from the paper's tables and supplementary files (Rummagene). Names were converted to human gene symbols, whatever the organism studied; row order is not kept.

Genes (10): INS GAPDH IL1B CAT TP53 TNF MAPK3 AKT1 IL6 CASP3
Column: medi-103-e39065.nxml-Table_1-Target_protein

Genes (36): AMPD3 CA14 ADK TF SLC6A2 PFKFB3 CA7 ANXA6 EIF5A VPS4B MMP7 SLC5A1 RAN HRAS LGALS3 CPSF3 MGAM HK1 DEK CHEK1 EEF1A1 PYGL VWF IL10 ADORA2B CIDEA TYMP IL1B ESD SELE ELOVL3 ACTR3 TAGLN3 MMP9 RNF8 EGFR
Column: medi-103-e39065-s001.docx-0-Gene_ID

Genes (35): MGMT GAA SLC28A3 UBASH3B TK1 NUP214 PATJ FUCA1 GBA1 TBX1 AKT1 TGFB1 CA13 IL6 AKR1C3 ZBTB43 PMP2 PRDM16 SENP7 MKI67 FBP1 MYBL2 CA4 TOP2A HPRT1 ANXA4 IMPDH2 ZEB2 BCL2A1 STRBP FOXO1 INSR ADORA2A DIO2 MPO
Column: medi-103-e39065-s001.docx-0-Unnamed_1

Genes (35): SEC23A TOP1 PYGM KPNB1 CTNNB1 CA1 ALOX12 BAP1 MMP8 EPHX2 OCLN FAP SNX9 CA2 CA3 GSK3A ADAM17 TRIM21 METAP2 PDX1 MTOR TCF7L2 CFTR SI LGALS9 ALK HK2 GAPDH FLNB SOD1 TKT TRIO MAPK9 HSPA5 PHGDH
Column: medi-103-e39065-s001.docx-0-Unnamed_2

Genes (35): PFKFB4 VCAM1 LCK LGALS2 TNF COL2A1 PPP2R1A EDNRA CYP2E1 ZPR1 LSS MMP1 GLP1R IMPDH1 SLC30A9 SST TRAF4 EPHA2 STAT5A PEBP1 COG2 DAG1 IGFBP3 GPI ACR HNRNPA1 FOLH1 BCL2 MAPKAPK2 MMP3 CAT CA6 CNDP1 TPI1 CA12
Column: medi-103-e39065-s001.docx-0-Unnamed_3

Genes (34): SEC13 GPT LDHB GBP1 AR EIF4H TTR MLN CLK1 INS GSTM1 IDE MMP14 RAB31 GAST SLC29A1 DOK2 TP53 CD28 RARB CDK5R1 GTF2I PTPN11 DPP4 MCL1 PDCD11 HMOX1 TYR CA5A QARS1 PDK4 PNP TLR4 ANXA1
Column: medi-103-e39065-s001.docx-0-Unnamed_4

Genes (35): NOS2 EPAS1 MMP2 ADORA1 GSTM2 CA9 PPARGC1A GGH ALAD TRIP10 MAGI1 CCNE1 TST UEVLD GSK3B LGALS7 REPS1 GCGR ABL1 BAX MMP12 ATIC RPA1 UAP1 ANXA8 ESR1 FLI1 TLN1 GCG GAP43 UQCRC1 AKR1B1 MME P2RX3 MAD2L1
Column: medi-103-e39065-s001.docx-0-Unnamed_5

Genes (35): GRK1 CASP3 BCL2L1 SPEN VAV1 RAB27B DAO PABPC1 VAV2 PTGES HSPA8 ETS1 MAPK10 CHN2 RABGGTA SLC28A2 OGA SLC5A2 IL4I1 MMP13 TNFRSF9 HSP90AA1 ITPKC LYZ SORT1 MAPK3 UQCRQ ADA CRMP1 NR1H4 MAG KAT2A ARSB SATB2 NGLY1
Column: medi-103-e39065-s001.docx-0-Unnamed_6

Paper: PMC11296471
